Gene lists read by software from the paper's tables and supplementary files (Rummagene). Names were converted to human gene symbols, whatever the organism studied; row order is not kept.

Genes (5): IL2 IFNA1 IL6 IL10 IL1B
Column: 41523_2019_Article_133.nxml--Cytokine
Caption: tumor progression, and angiogenesis. Cytokines vary among different breast cancer stages (early stage vs metastatic).3**2**  Cytokine effects on the breast tumor microenvironmentIL-1IL-2IL-6IL-8IL-10IL-21IFNTGF-β

Paper: PMC6820540
